Paper: PMC5351654
Gene lists read by software from the paper's tables and supplementary files (Rummagene). Names were converted to human gene symbols, whatever the organism studied; row order is not kept.

Column: oncotarget-08-6579-s002.xlsx-Table_S2-Unnamed_1
Genes (2064): AARS1, AARS2, ABCA12, ABCA13, ABCB8, ABCB9, ABCC10, ABCC11, ABCC12, ABCC2, ABCC3, ABCC6, ABCF2, ABCG1, ABL2, ACADM, ACAN, ACBD4, ACER1, ACKR3, ACO1, ACOX2, ACP2, ACRV1, ACSBG1, ACSL4, ACSM2A, ACSM4, ACTL7B, ACTR3C, ACTRT1, ACVR1B, ADAM18, ADAM21, ADAMTS16, ADAMTS17, ADAMTS2, ADAMTS9, ADAP2, ADARB1, ADCK5, ADCY10, ADCY5, ADCY6, ADCY7, ADCY9, ADCYAP1R1, ADD2, ADGRA1, ADGRA2, ADGRB1, ADGRD1, ADGRG7, ADGRL2, ADGRL3, ADH4, ADRA2B, ADRB2, ADSS1, AFF2, AFP, AGAP1, AGBL2, AGBL3, AGRN, AHCTF1, AHCYL2, AHDC1, AHNAK, AIFM3, AIRE, AJM1, AKAP8, ALDH3B2, ALDH4A1, ALKBH1, ALLC, ALX1, AMER1, AMOT, AMOTL1, AMPD3, ANGPT2, ANK1, ANK2, ANK3, ANKK1, ANKMY2, ANKRD11, ANKRD17, ANKRD24, ANKRD34A, ANKRD42, ANKRD44, ANKRD50, ANKRD6, ANKRD62, ANKS1B, ANKZF1, ANO1, ANXA1, AOC2, AP1M2, AP4B1, AP4M1, AP5M1, APBA1, APBA2, APBB1, APC, APCDD1, APLP1, APOA4, APOB, APOBEC3D, APOBEC4, APOC3, APOE, APOL3, AQP1, ARAP3, ARFGEF1, ARHGAP30, ARHGAP31, ARHGAP33, ARHGAP39, ARHGAP8, ARHGEF10, ARHGEF12, ARHGEF15, ARHGEF3, ARID1B, ARID2, ARID3A, ARL14EPL, ARL6, ARMC12, ARMC5, ARMC6, ARPC4, ARSB, ARSH, ARVCF, ASAH1, ASAP1, ASAP3, ASB10, ASB13, ASB3, ASIC1, ASIC3, ASNSD1, ASPM, ASPRV1, ASTN1, ASTN2, ATAD2, ATCAY, ATF7IP, ATG16L2, ATM, ATN1, ATP10A, ATP13A4, ATP2A3, ATP2B2, ATP2B4, ATP2C1, ATP2C2, ATP6V1C2, ATP6V1H, ATP8A1, ATP8B3, ATP9A, ATRX, ATXN1, ATXN7L1, ATXN7L2, AUNIP, AURKA, AURKAIP1, AUTS2, AXIN1, AXL, B3GAT3, B3GNT3, B3GNT9, B4GALNT1, B4GALNT2, BAG4, BAG5, BAIAP2L1, BAIAP3, BCAN, BCKDHA, BCKDK, BCL11B, BCOR, BCR, BDKRB2, BDNF, BEGAIN, BEST3, BICC1, BICD2, BICRA, BLTP2, BLVRB, BMP10, BMP2, BNC1, BNC2, BOC, BORCS6, BPI, BPIFA2, BPIFB1, BPIFB4, BRAT1, BRD10, BRD4, BRF1, BRINP3, BRWD3, BSN, BTAF1, C10orf90, C14orf93, C17orf78, C19orf44, C19orf81, C1QTNF3, C1orf167, C1orf94, C20orf173, C2CD3, C3orf18, C3orf62, C5orf22, C5orf52, C6orf118, C7, C8B, CA14, CA9, CABIN1, CACNA1A, CACNA1D, CACNA1E, CACNA1H, CACNB2, CACNG3, CACTIN, CALML3, CAMK2B, CAMK2D, CAMTA1, CAND2, CANT1, CAPN7, CARMIL3, CASK, CBFA2T3, CBL, CBLL2, CBX4, CBY2, CCDC136, CCDC166, CCDC17, CCDC185, CCDC27, CCDC3, CCDC60, CCDC73, CCDC78, CCDC8, CCDC80, CCDC81, CCDC82, CCDC92, CCKAR, CCL21, CCNA1, CCP110, CCR1, CCR3, CCR6, CCR7, CCR9, CCSER1, CD163L1, CD209, CD33, CD3G, CD8A, CD96, CDC20, CDC23, CDC37, CDH1, CDH2, CDH20, CDH23, CDH4, CDH5, CDH8, CDHR2, CDK15, CDK6, CDPF1, CEACAM6, CEBPE, CELA3A, CELF4, CELF6, CELSR1, CELSR2, CEMIP2, CENPQ, CEP162, CEP170B, CEP350, CEP68, CERCAM, CES1, CFAP100, CFAP107, CFAP119, CFAP126, CFAP161, CFAP46, CFAP61, CFAP77, CFAP91, CFH, CFLAR, CFP, CGGBP1, CHAF1A, CHCT1, CHD1, CHD3, CHERP, CHFR, CHGA, CHGB, CHL1, CHLSN, CHN1, CHRM2, CHRNA3, CHST1, CHST12, CHST13, CHST4, CHSY1, CIB2, CILP, CITED1, CLCN4, CLCN6, CLDN11, CLDN17, CLEC14A, CLEC4D, CLEC4F, CLINT1, CLIP1, CLP1, CLSPN, CLUH, CNBD1, CNGA4, CNKSR1, CNKSR2, CNMD, CNNM4, CNOT1, CNTN4, CNTNAP2, CNTNAP4, CNTNAP5, COG2, COG4, COG6, COL11A1, COL17A1, COL18A1, COL1A2, COL22A1, COL27A1, COL4A1, COL6A2, COL6A3, COL7A1, COL8A1, COPG1, CP, CPA2, CPNE1, CPNE2, CPNE6, CPSF6, CPXM2, CPZ, CR1, CR2, CRAMP1, CRB2, CRIM1, CRISP2, CRNN, CRTAM, CRYAA, CRYBG3, CSF1, CSF2RB, CSMD1, CSMD2, CSMD3, CSNK1G1, CSPG5, CTBP2, CTDP1, CTNND2, CTR9, CTTNBP2, CUBN, CXCR2, CXXC5, CXorf65, CYBRD1, CYFIP2, CYP27C1, CYTH1, CYTH4, DAB2, DACT1, DAPK1, DAPK3, DAZAP1, DBF4, DBH, DCAF7, DCAF8L2, DCDC1, DCHS1, DCHS2, DCLK1, DCLK2, DCLK3, DCLRE1C, DCP2, DCT, DCTN1, DCXR, DDAH1, DDC, DDHD1, DDI1, DDX60, DDX60L, DGKD, DGKE, DGKQ, DHH, DHRS13, DHX36, DHX37, DHX57, DHX8, DIP2A, DIP2C, DIRAS1, DIS3L2, DISP2, DLAT, DLEC1, DLG5, DLGAP1, DLGAP2, DLX5, DMBX1, DMXL1, DNAAF8, DNAAF9, DNAH10, DNAH11, DNAH14, DNAH2, DNAH3, DNAH5, DNAH8, DNAH9, DNAI1, DNAJB5, DNAJB8, DNAJC13, DNALI1, DNASE1L1, DNHD1, DOCK2, DOCK3, DOK7, DOP1B, DPEP2, DPEP3, DPP6, DPPA3, DPPA4, DPYD, DPYS, DPYSL2, DRAP1, DRC11, DSCAM, DSEL, DSN1, DSP, DSPP, DST, DTX1, DUS2, DYNC1H1, DYRK3, DYSF, E4F1, EBF1, EBF2, ECE2, ECT2L, EDA, EDC4, EDEM3, EDNRA, EDRF1, EFCC1, EFNB2, EGR2, EHD2, EHF, EIF2AK2, ELOA2, EMILIN3, EML3, EMX2, ENDOD1, ENO3, ENPEP, ENTPD3, EOGT, EP300, EP400, EPB41L3, EPHA6, EPHB1, EPHB4, EPHB6, EPPK1, ERAP1, ERBB2, ERBB4, ERC1, ERC2, ERFE, ERG, ERMN, ERN1, ESAM, ESM1, ESRRG, ESYT3, ETFB, ETV7, EVPL, EXOC3L4, EXOSC2, EXOSC5, EXT1, EXTL1, EYA1, EYS, EZH2, F12, F13A1, F9, FADS1, FAM149B1, FAM170B, FAM171A2, FAM171B, FAM186B, FAM217B, FAM227B, FAM47A, FAM47B, FAM47C, FAM50B, FAM53A, FASN, FAT2, FAT3, FAT4, FBN1, FBN3, FBXO24, FBXO46, FBXO6, FBXW7, FCAR, FCGBP, FCHO1, FCRL2, FECH, FES, FFAR2, FFAR4, FGF23, FGFR3, FHDC1, FHIP2A, FIGNL2, FKBP15, FLAD1, FLG2, FLNA, FLNC, FLRT1, FLT1, FLYWCH1, FMN2, FNDC1, FNDC10, FNIP2, FOSL2, FOXF1, FOXJ1, FOXK2, FPR3, FREM1, FREM2, FRMD4A, FRMD5, FRMD8, FRS2, FRY, FRYL, FST, FUBP1, FUCA2, FZD7, FZD8, GAA, GAB4, GABRA5, GABRA6, GABRB2, GABRD, GALE, GALNT1, GALNT16, GALNT18, GALNT3, GALNT9, GALNTL5, GARIN3, GAS2L3, GAS6, GAS7, GASK1A, GASK1B, GATD1, GBE1, GBP4, GCAT, GCN1, GDF7, GDF9, GDPGP1, GEMIN4, GFOD2, GGNBP2, GGT7, GIGYF1, GIT1, GK2, GLG1, GLI3, GLP2R, GLYR1, GMDS, GMIP, GMPPB, GNAQ, GNAS, GNB1, GOLGB1, GP1BA, GPAM, GPAT2, GPATCH8, GPC6, GPNMB, GPR142, GPR149, GPR158, GPR179, GPR31, GPR39, GPR45, GPR68, GPR78, GPRASP3, GPT2, GRAMD1A, GRAMD1B, GRB14, GRB7, GREB1, GREB1L, GRIA1, GRID1, GRIN2A, GRIN2C, GRIN2D, GRIP1, GRK1, GRK4, GRK6, GRM1, GRM2, GRM4, GRM5, GRN, GSE1, GTF2IRD1, GTF3C2, GTF3C3, GTPBP3, GUCY1A2, GYPC, H2AC7, HACD2, HACL2, HADH, HAS1, HBE1, HCFC2, HCK, HCRTR2, HDC, HEATR1, HEATR9, HECW1, HECW2, HENMT1, HEPACAM, HERC2, HERC5, HIF1A, HIF3A, HIP1, HKDC1, HMCN1, HMMR, HNRNPAB, HNRNPK, HOXA5, HOXA7, HOXB1, HOXC10, HOXC13, HPDL, HPS1, HPSE2, HR, HRNR, HSH2D, HSP90AB1, HSPA9, HTR1B, HTR1E, HYAL2, HYAL3, HYDIN, ICE2, IDNK, IFIT2, IFRD2, IFT172, IFT46, IGFL1, IGFN1, IGHMBP2, IKBKE, IKZF1, IKZF2, IL12A, IL17F, IL17RA, IL31, IL4R, INPP4A, INTS1, IQCN, IRAK3, IRF4, IRF8, IRGQ, IRS2, ISOC1, ITGA3, ITGA5, ITGA7, ITGA9, ITGAD, ITGAM, ITGAX, ITGB8, ITIH4, ITK, ITM2C, ITPK1, ITPKB, ITPKC, ITPR3, ITPRIPL2, IZUMO2, JAG2, JAK1, JAKMIP1, JPH2, JRK, JUN, KAT2B, KAT6B, KBTBD12, KCNA3, KCNA5, KCNB1, KCNC1, KCNG2, KCNG4, KCNH1, KCNH5, KCNH8, KCNJ11, KCNJ13, KCNJ18, KCNK1, KCNK16, KCNK3, KCNMA1, KCNQ2, KCNS1, KCNT1, KCNV1, KCTD18, KCTD7, KDM2A, KDM2B, KDM3A, KDM3B, KDM5B, KDM5C, KDM5D, KDR, KEL, KHDC3L, KIAA1217, KIAA1549, KIAA1549L, KIF16B, KIF1C, KIF26B, KIF2A, KIF3B, KIF5A, KLF10, KLF11, KLF3, KLHDC10, KLHL31, KLHL33, KLHL34, KLHL38, KLHL40, KLHL6, KLHL8, KLK13, KLK6, KMT2B, KMT2D, KMT5B, KNDC1, KPRP, KRAS, KRT15, KRT20, KRT5, KRT71, KRT73, KRT84, KRTAP10-8, KRTAP13-4, KRTAP3-3, KSR1, L3MBTL4, LAMA1, LAMA5, LAMB1, LAMC1, LAMC3, LAYN, LBX1, LCA5L, LDHAL6B, LDHB, LDHD, LGR4, LGR6, LHX4, LHX5, LHX6, LILRB2, LILRB5, LIN37, LIN54, LINGO1, LINGO2, LIPE, LLGL2, LMCD1, LMNB2, LMO7, LMTK1, LMX1A, LNPEP, LONRF2, LOXHD1, LOXL2, LPIN3, LRCH4, LRFN2, LRP1, LRP10, LRP1B, LRP2, LRP6, LRRC15, LRRC18, LRRC19, LRRC4B, LRRC4C, LRRC8B, LRRC8C, LRRIQ3, LRRK1, LRRK2, LRRTM1, LRRTM3, LRTM2, LRTOMT, LUC7L2, LUC7L3, LYL1, LYPD1, LYST, LZTS1, MADD, MAGEB2, MAGI1, MAGIX, MAMDC4, MAN2B2, MAP1S, MAP2, MAP2K3, MAP2K4, MAP3K13, MAP3K15, MAP3K4, MAP3K9, MAP4K1, MAP4K4, MAPK8IP1, MAPKBP1, MARF1, MARK2, MARVELD2, MAST3, MB21D2, MBD1, MBD2, MBD4, MCAM, MCCC1, MCM3AP, MCM7, MCM8, MDFIC, MDGA1, MDN1, ME2, MEAK7, MED1, MED11, MED12L, MED13L, MED26, MEIOC, MEIOSIN, MEIS3, MEN1, MEP1B, MERTK, METRNL, METTL17, METTL6, MEX3A, MFN2, MFSD12, MFSD6L, MGA, MGARP, MGAT3, MGRN1, MIB2, MICAL3, MICU1, MID2, MIDEAS, MIEF2, MIOX, MIS18A, MKI67, MKLN1, MKNK2, MME, MMP13, MMP2, MMP9, MMRN2, MN1, MNMIP1, MOB2, MON1A, MORN1, MPEG1, MPO, MPP3, MPV17L2, MRE11, MRGPRF, MRGPRX1, MROH1, MROH2A, MRPL1, MRPS23, MRS2, MSL2, MSLN, MSS51, MST1R, MTCL2, MTCL3, MTFR1L, MTHFD1, MTHFSD, MTOR, MTUS1, MTUS2, MUC12, MUC16, MUC17, MUC2, MUC5B, MUC6, MX1, MXRA5, MXRA7, MXRA8, MYCN, MYH14, MYH15, MYH3, MYH7B, MYH8, MYL11, MYLK, MYO1D, MYO1F, MYO1G, MYO9A, MYPOP, MYSM1, MYT1L, MZF1, NALCN, NALF1, NAP1L2, NAT10, NAV2, NBAS, NBEAL2, NCAM1, NCAPD3, NCAPG2, NCAPH2, NCBP1, NCKAP1L, NCOA4, NCOA5, NCOR1, NDN, NDRG3, NDRG4, NDST1, NDST2, NDST4, NDUFA13, NDUFA8, NDUFAF5, NDUFS3, NDUFS5, NDUFS7, NEBL, NECAB2, NEDD4, NEFM, NEK9, NELFA, NEU4, NEUROD1, NF1, NF2, NFASC, NFATC1, NFATC2, NFIC, NFKBIB, NHLRC1, NHLRC3, NIBAN3, NIN, NIPA1, NKAPL, NKD2, NLRP11, NLRP13, NLRP2, NLRP3, NLRP4, NLRP6, NOCT, NOM1, NONO, NOTCH1, NOTCH3, NOX5, NPAP1, NPAS3, NPAS4, NPBWR1, NPBWR2, NPEPL1, NPFFR1, NPHS1, NPR2, NPTX2, NPY2R, NR0B2, NR1D2, NR1H3, NR4A2, NRAS, NRG3, NRP2, NRXN1, NRXN3, NTM, NTN3, NTNG1, NTRK3, NUDT1, NUDT18, NUP133, NUP210, NUP214, NUP93, NYAP2, OBSCN, OBSL1, ODAD1, ODC1, OGFOD2, OLFML2B, OPCML, OR10H2, OR10J1, OR13J1, OR14I1, OR1A1, OR2G6, OR2L13, OR2M4, OR2V2, OR4A15, OR4C16, OR4X2, OR51B6, OR51V1, OR56A4, OR56B1, OR5D14, OR5D18, OR6B3, OR6K6, OR6P1, OR7G3, OR8B12, OR8D2, OR8D4, OR8G5, OR9G9, OR9I1, ORAI1, OSBP2, OSMR, OTOG, OTUD4, OTUD6A, OTULINL, OVCH1, OXER1, P2RX2, P2RY13, P3H4, PABPC3, PABPC4, PABPC4L, PACRG, PADI1, PAF1, PAH, PAIP2, PAPOLA, PAPPA2, PAQR5, PAQR7, PARD3, PARD3B, PARK7, PARP3, PARVG, PAX1, PAX6, PAX8, PAXX, PBRM1, PBX4, PCBP1, PCBP2, PCDH12, PCDH8, PCDH9, PCDHA1, PCDHA12, PCDHA13, PCDHA2, PCDHA8, PCDHA9, PCDHB15, PCDHB4, PCDHB5, PCDHGA12, PCDHGA3, PCDHGA5, PCDHGB1, PCDHGB4, PCDHGB6, PCDHGB7, PCDHGC5, PCED1B, PCID2, PCK1, PCK2, PCM1, PCNT, PCOLCE2, PCSK2, PCYT1A, PDCD11, PDE10A, PDE1B, PDE3A, PDE4A, PDE4D, PDE4DIP, PDE6B, PDGFB, PDGFD, PDIA5, PDIA6, PDLIM5, PDPR, PDS5A, PDZD7, PDZRN4, PEG3, PELI3, PER1, PER3, PEX19, PEX6, PFAS, PFKFB3, PFN3, PGAP4, PGD, PGF, PGGHG, PGPEP1L, PGRMC1, PHF14, PHF20, PHIP, PHLDB1, PHLDB3, PHLPP1, PHOSPHO1, PHTF2, PIAS2, PIDD1, PIEZO1, PIEZO2, PIF1, PIGA, PIK3C3, PIK3CA, PIK3CB, PIK3CG, PINK1, PKD1L1, PKHD1L1, PLA2G4C, PLA2G7, PLAG1, PLB1, PLCB4, PLCL1, PLD5, PLEC, PLEKHA7, PLEKHF1, PLEKHG1, PLEKHG3, PLEKHG4B, PLEKHG5, PLIN4, PLK4, PLOD3, PLPP4, PLPPR3, PLSCR1, PLXNA1, PLXNA2, PLXNA4, PLXNB2, PLXNB3, PLXND1, PNCK, PNLIP, PNLIPRP1, PNMA5, POFUT1, POFUT3, POGK, POLE, POLN, POLR2A, POP7, POSTN, PPARGC1B, PPIL1, PPIL4, PPL, PPM1F, PPP1CB, PPP1R13B, PPP1R13L, PPP1R16B, PPP1R26, PPP1R37, PPP1R3A, PRDM10, PRDM12, PRDM15, PRDM16, PRDM9, PRDX1, PRELP, PRG2, PRH1, PRICKLE1, PRKCSH, PROX1, PRPF8, PRPH2, PRPS1L1, PRR12, PRR14L, PRR23B, PRRC2B, PRRG1, PSMB5, PSMD11, PSMD4, PTDSS2, PTEN, PTGDR2, PTGIR, PTK2, PTK6, PTN, PTPN3, PTPRA, PTPRCAP, PTPRJ, PTPRQ, PTPRT, PTPRU, PTPRZ1, PUM3, PXDNL, PXK, PYGL, PYGO2, PZP, QSOX2, R3HDM2, RAB11FIP4, RAB3GAP2, RAB3IP, RABEP1, RAD50, RAD54L2, RADIL, RAE1, RAET1L, RALGAPB, RANBP10, RAPGEF1, RAPGEF6, RAPSN, RARS1, RASA1, RASGRP4, RASL10B, RASSF1, RBBP8NL, RBL1, RBM27, RBM28, RBM42, RBM45, RBMXL3, RD3, REC8, RECQL, REEP1, REG3A, REG4, RELN, RELT, RENBP, REPS2, RERE, RET, RETSAT, RFX4, RGR, RGS12, RGS9, RHEX, RHOA, RHOJ, RHPN1, RICTOR, RILPL1, RIPOR3, RMND5A, RMP64, RNASEH2A, RNF103, RNF111, RNF20, RNF213, RNF220, RNF225, RNF31, RNFT2, RNPEPL1, ROBO1, ROBO3, ROS1, RPAP1, RPL7A, RPS6KA5, RTKN2, RTL1, RTL5, RTL9, RTN3, RUNX1, RUNX1T1, RUVBL2, RXFP3, RYR1, RYR2, RYR3, S100A7, S1PR1, S1PR3, SACK1B, SACK1H, SACS, SAFB, SAFB2, SAG, SAGE1, SALL1, SALL3, SAMM50, SARDH, SBDS, SBF2, SBNO2, SBSN, SCAMP3, SCAPER, SCARA3, SCARA5, SCARB1, SCLT1, SCN10A, SCN2A, SCN2B, SCN4A, SCN5A, SCN9A, SCRIB, SCUBE1, SCYL1, SDF4, SDK1, SDK2, SDR42E1, SEC14L4, SEC14L5, SEC22A, SEC23B, SEMA3D, SEMA4B, SEMA4C, SENP3, SERINC1, SERPINA7, SERPINB9, SERPINC1, SETD1A, SETD5, SETX, SEZ6L2, SF3B2, SFI1, SFSWAP, SGPL1, SGSM1, SGTA, SH2B1, SH2B3, SH3TC1, SH3YL1, SHANK2, SHC2, SHISA7, SHISA9, SHOX2, SHROOM3, SIGLEC1, SIGLEC6, SIGLEC8, SIK2, SIM1, SIM2, SIPA1L1, SIPA1L2, SKIDA1, SLA, SLC10A2, SLC10A4, SLC10A7, SLC12A4, SLC12A9, SLC13A2, SLC13A4, SLC16A14, SLC16A2, SLC17A3, SLC17A5, SLC17A7, SLC22A13, SLC22A15, SLC22A17, SLC22A5, SLC24A4, SLC25A17, SLC25A2, SLC25A41, SLC26A5, SLC28A3, SLC30A6, SLC35A2, SLC35D3, SLC35E1, SLC36A2, SLC37A2, SLC38A10, SLC38A12, SLC39A12, SLC43A1, SLC4A11, SLC4A1AP, SLC4A3, SLC4A8, SLC4A9, SLC5A2, SLC6A11, SLC6A15, SLC6A18, SLC6A6, SLC7A7, SLC7A9, SLC8A1, SLC9A7, SLC9B2, SLCO2A1, SLCO3A1, SLCO5A1, SLCO6A1, SLF1, SLIT2, SLITRK1, SLITRK3, SLITRK4, SMAD4, SMAD7, SMARCA2, SMARCA4, SMARCAL1, SMARCE1, SMC5, SMCHD1, SMG5, SMG7, SMIM3, SMPD1, SMPD3, SMURF2, SMYD4, SNCAIP, SNED1, SNRNP200, SNTA1, SNTG2, SNX18, SNX24, SOHLH1, SORCS1, SORCS3, SOX10, SOX17, SP110, SP140L, SP3, SPACA1, SPAG17, SPATA21, SPECC1, SPEG, SPEM2, SPEN, SPRTN, SPTB, SPTBN2, SRCAP, SRGAP3, SRPRA, SSC5D, SSH2, SSTR4, SSTR5, SSUH2, ST14, ST6GALNAC3, ST8SIA2, STARD9, STAT6, STOX2, STRN3, STRN4, STX3, SUN1, SUPT20HL1, SURF6, SVIL, SYCP2, SYDE1, SYDE2, SYNE1, SYNE2, SYNE3, SYNE4, SYNPO2, SYT12, SYT3, SYTL3, SYVN1, TAF1L, TANC2, TAOK3, TAS1R2, TAS2R5, TAS2R8, TAX1BP1, TBC1D10A, TBC1D22A, TBC1D23, TBC1D28, TBC1D32, TBL3, TBX18, TC2N, TCERG1L, TCF12, TCF3, TCF7L2, TCHHL1, TCHP, TCTN1, TDRD6, TECPR1, TECTA, TEK, TENM2, TENM3, TENM4, TENT5C, TERF2, TESPA1, TET3, TEX10, TEX101, TEX14, TFAP2D, TFAP4, TFE3, TG, TGFBI, TGIF2LY, TGS1, THAP4, THAP6, THBS1, THBS2, THOC1, TIAM1, TIE1, TIGD7, TIMELESS, TIPE1, TJP1, TKTL2, TLE2, TLL2, TLX1, TLX2, TMBIM6, TMEM121, TMEM129, TMEM132B, TMEM132D, TMEM145, TMEM161B, TMEM169, TMEM248, TMEM255B, TMEM63B, TMEM79, TMEM88, TMLHE, TMPRSS2, TNC, TNFAIP2, TNFSF9, TNIP1, TNKS, TNN, TNNT2, TNRC18, TNS3, TOGARAM2, TOM1, TOM1L2, TOR4A, TOX, TOX4, TP53, TPCN1, TPCN2, TPR, TPST2, TPTE, TRAF3, TRAF6, TRAK1, TRANK1, TRDN, TREM1, TREML1, TRERF1, TRIB3, TRIM23, TRIM34, TRIM41, TRIM55, TRIM56, TRIM58, TRIM6, TRIM62, TRIM66, TRIOBP, TRMT1, TRPA1, TRPC1, TRPC7, TRPM3, TRPS1, TRPV3, TRPV6, TRRAP, TRUB2, TSACC, TSEN2, TSHZ2, TSLIG3C, TSPAN17, TSPAN18, TSPAN9, TSPEAR, TTC23L, TTC34, TTC5, TTF2, TTK, TTLL11, TTLL2, TTLL3, TTLL5, TTN, TTPA, TUB, TUBA1C, TUBG2, TUBGCP2, U2AF1, UACA, UBAP1, UBASH3A, UBE2E2, UBE2J1, UBOX5, UBR3, UBR4, UCKL1, UCN, UFL1, UGGT2, UGT1A4, UIMC1, ULK3, UMODL1, UNC13A, UNC13D, UNC45B, UNC5C, UNC79, UNK, UPF3A, URGCP, USH2A, USHBP1, USP11, USP15, USP2, USP29, USP31, USP35, USP36, USP51, UTS2R, VAT1, VCAN, VEGFA, VEGFC, VENTX, VIPR2, VIRMA, VKORC1L1, VPS13B, VPS13C, VPS13D, VPS41, VRTN, VTN, VWA2, VWCE, WASF3, WBP2, WDFY1, WDR12, WDR18, WDR62, WDR7, WDR76, WDR87, WDR90, WDR91, WFIKKN1, WHRN, WIPI1, WNK2, WNT2, WNT4, WWC2, WWP1, XAF1, XIRP1, XKR4, XKR7, XPO1, XRN2, XRRA1, YBX3, YDJC, YIPF5, YJEFN3, YOD1, ZAP70, ZBED4, ZBTB20, ZBTB38, ZBTB39, ZBTB46, ZBTB5, ZC2HC1C, ZC3H13, ZC3H18, ZC3H6, ZCCHC18, ZDHHC19, ZDHHC3, ZDHHC8, ZFAT, ZFHX3, ZFHX4, ZFP1, ZFP3, ZFP64, ZFP69B, ZFP82, ZFP90, ZFPL1, ZFR2, ZFYVE1, ZFYVE21, ZGLP1, ZHX1, ZIC1, ZKSCAN1, ZKSCAN2, ZKSCAN4, ZMYM6, ZMYND8, ZNF106, ZNF114, ZNF12, ZNF133, ZNF148, ZNF160, ZNF184, ZNF219, ZNF221, ZNF224, ZNF236, ZNF267, ZNF280A, ZNF292, ZNF331, ZNF337, ZNF346, ZNF408, ZNF436, ZNF439, ZNF442, ZNF443, ZNF451, ZNF454, ZNF469, ZNF474, ZNF512B, ZNF528, ZNF536, ZNF549, ZNF557, ZNF558, ZNF564, ZNF570, ZNF574, ZNF597, ZNF598, ZNF606, ZNF616, ZNF619, ZNF625, ZNF653, ZNF665, ZNF669, ZNF672, ZNF687, ZNF697, ZNF707, ZNF710, ZNF728, ZNF790, ZNF805, ZNF814, ZNF831, ZNF862, ZNF92, ZNHIT2, ZNRF4, ZPBP, ZRANB3, ZSCAN22, ZSWIM2, ZSWIM3, ZSWIM9, ZW10, ZWILCH, ZXDC, ZZEF1

Column: oncotarget-08-6579-s002.xlsx-Table_S2-Unnamed_8
Genes (58): AMER1, APC, ARID1B, ARID2, ATM, ATRX, AXIN1, BCOR, CACNA1D, CBL, CDH1, ECT2L, EP300, ERBB2, ERBB4, EXT1, EZH2, FAT4, FBXW7, FGFR3, FUBP1, GNAQ, GNAS, GRIN2A, HIF1A, JAK1, KDM5C, KDR, KMT2D, KRAS, LRP1B, MAP2K4, MAP3K13, MEN1, MTOR, NCOR1, NF1, NF2, NOTCH1, NRAS, PBRM1, PIK3CA, POLE, PTEN, PTK6, RET, RHOA, SH2B3, SMAD4, SMARCA4, SMARCE1, SPEN, TENT5C, TP53, TRRAP, U2AF1, XPO1, ZFHX3

Column: oncotarget-08-6579.nxml--Gene
Caption: study were causally implicated in tumor development, we looked up the cancer Gene Census [**1**]  Non-silent somatic mutations identified in the cancer Census GenesAPCHGCA 1HGCA 2HGCA 3HGCA 5HGCA 6HGCA 7HGCA 8HGCA 9HGCA 11HGCA 12HGCA12KRASHGCA 10SMAD4ERBB4TCF7L2AMER1TP53GNASARID2RETMTORNRASACVR1BGNAQATMPIK3CAERBB2TRRAPMAP2K4MAP3K4CNOT1EP300
Genes (22): ACVR1B, AMER1, APC, ARID2, ATM, CNOT1, EP300, ERBB2, ERBB4, GNAQ, GNAS, KRAS, MAP2K4, MAP3K4, MTOR, NRAS, PIK3CA, RET, SMAD4, TCF7L2, TP53, TRRAP
